Paper: PMC10940949
Gene lists read by software from the paper's tables and supplementary files (Rummagene). Names were converted to human gene symbols, whatever the organism studied; row order is not kept.

Column: mmc1.docx-1-Antibodies
Genes (14): CD34, CD5, CD7, GATA3, IL6, KIR2DL1, KLRD1, KLRK1, LAMP1, NCAM1, NCR3, SH2D1A, SPN, ZBTB16
